Paper: PMC8449407
Gene lists read by software from the paper's tables and supplementary files (Rummagene). Names were converted to human gene symbols, whatever the organism studied; row order is not kept.

Column: pnas.2111173118.sd02.xlsx-DatasetS2A-Unnamed_2
Genes (1432): AAAS AAGAB AAMP AARS1 AASDH ABCA1 ABCA5 ABCB8 ABCF2 ABCF3 ABI2 ABL2 ACBD6 ACLY ACSL3 ACTB ACTL6A ADAM10 ADAT1 ADD1 AGL AHCTF1 AIFM1 AIMP2 AK2 AK3 AKAP1 AKAP11 AKAP9 ALAS1 ALDOA ALG11 ALG8 ALYREF AMDHD2 ANAPC1 ANAPC16 ANK2 ANKH ANKHD1 ANKMY2 ANKRD17 ANKRD44 ANKRD52 ANKS3 ANO6 ANP32B ANP32E ANXA1 ANXA2 AP1B1 AP1G1 AP2B1 AP2S1 AP3M2 AP5Z1 APC APEX1 APOL1 APP APPBP2 AQR ARF3 ARF6 ARHGAP11A ARHGAP12 ARHGAP35 ARHGEF18 ARHGEF26 ARID4A ARID4B ARL2BP ARL6IP1 ARMC9 ARPC1B ARPC4 ARRDC1 ARSB ASB6 ASCC3 ASH2L ATF2 ATF6B ATG2A ATIC ATL2 ATOX1 ATP1A1 ATP1A4 ATP2B4 ATP5F1B ATP5MF ATP6AP1 ATP6AP2 ATP6V0A4 ATP6V0B ATP6V0C ATP6V0D1 ATP6V0D2 ATP6V1A ATP6V1C1 ATP6V1D ATP6V1G1 ATP6V1H ATR ATRNL1 ATRX AURKB AVL9 AZIN1 BABAM2 BACC1 BAG5 BAG6 BAHCC1 BBS1 BBS5 BCAN BCAP31 BCL6 BCL9 BHLHE41 BICD1 BICD2 BLOC1S1 BRAT1 BRCA1 BRWD1 BSG BTAF1 BTBD2 BTBD6 BTBD9 BTD BTF3 BTG1 BUB1B BUD23 BZW2 C19orf25 C2 C20orf96 C2CD3 C6orf89 CA8 CAD CALU CAMSAP2 CAND1 CAPN2 CAPN3 CAPRIN1 CAPZB CASKIN2 CAST CASTOR1 CAVIN1 CBX2 CCDC14 CCDC22 CCDC91 CCNB1 CCNB2 CCNI CCT2 CCT3 CCT4 CCT5 CCT6A CCT7 CD2BP2 CD59 CD99 CD99L2 CDC16 CDC42BPA CDC42EP3 CDC42EP4 CDC5L CDK12 CDK2 CDK2AP1 CDK5RAP2 CDK7 CDV3 CELSR1 CENPB CENPE CENPF CEP104 CEP192 CEP250 CEP57 CFAP97 CFL1 CGGBP1 CHCHD10 CHCHD6 CHD4 CHD6 CHD7 CHPF CHST14 CHTF8 CIB1 CIRBP CKS2 CLASP1 CLCN7 CLIC1 CLIC4 CLK1 CLN5 CLP1 CLPTM1 CLTC CLUH CMAS CNBD1 CNDP2 CNOT1 CNOT9 CNPPD1 CNPY4 CNTNAP3B CNTRL COBL COG4 COL4A5 COMMD8 COMMD9 COPA COPB1 COPB2 COPG1 COPG2 COPS6 COPS7A COPS8 COPZ1 COQ9 COX7A2 CPD CPM CPN1 CPNE3 CPNE8 CPQ CPSF1 CPSF2 CPSF3 CPXM1 CRAT CREBBP CROT CRTAP CRYZL1 CSDE1 CSNK2A1 CSPG4 CSTF2T CTBS CTNNA1 CTNNB1 CTSD CTSE CTTNBP2 CUL4B CUL7 CUTA CYGB CYP51A1 DAB2 DAPK3 DAZAP2 DCAF1 DCAF13 DCT DCTN1 DCTN3 DCTPP1 DDB1 DDR1 DDX11 DDX17 DDX27 DDX39B DDX3X DDX46 DDX49 DDX5 DDX52 DDX55 DEGS1 DENND10 DENND5A DENND5B DENND6A DEPDC1B DFFB DGCR6 DHX15 DHX29 DHX30 DHX36 DHX38 DHX40 DHX57 DHX8 DHX9 DIP2A DIP2B DKC1 DLGAP4 DNAAF11 DNAJB1 DNAJC10 DNASE1L1 DNMT1 DPP8 DRC10 DROSHA DST DTNBP1 DUS1L DUSP5 DUSP7 DYNC1H1 DYNC1LI2 DYNLL1 DYNLRB1 ECHDC1 ECHS1 EDC4 EEF1E1 EEF2 EFR3A EFR3B EFTUD2 EHD2 EHHADH EIF2S3 EIF3CL EIF3D EIF3E EIF3F EIF3H EIF4A1 EIF4A3 EIF4B EIF4G1 EIF4G2 EIF4G3 EIF4H EIF5A ELAPOR2 ELF1 ELL ELMO2 ELMO3 ELOB ELP1 ELP5 EMC1 EMC3 EML2 EP300 EPB41L2 EPG5 EPHA10 EPHX1 EPS15 EPS8 ERBIN ERGIC1 ERGIC3 ERLEC1 ERO1A ESCO2 ESRRA ETF1 ETFB ETS1 EVI5 EXD2 EXOC2 EXOC4 EXOC6 EXOC6B EXOSC10 EXOSC2 EXOSC4 EXOSC6 EXOSC7 EXT2 FAAP20 FAM199X FAM43A FAM50A FAM91A1 FANCC FANCI FARP1 FARP2 FASN FASTKD4 FAT2 FBXO21 FBXO32 FBXO8 FBXW11 FCHO2 FDPS FERMT2 FGFR1OP2 FHIP2B FIRRM FIS1 FKBP15 FKBP9 FLNA FLOT1 FMN1 FN1 FNDC3B FOXO1 FRG1 FTO FUBP1 G2E3 G3BP1 GAK GAPDH GART GATC GBF1 GCN1 GDF15 GEMIN4 GGNBP2 GIPC1 GIT2 GLYR1 GM2A GMDS GMPR GNAI3 GNAS GNB2 GNB5 GNPAT GOLGA4 GOLPH3 GPAM GPATCH11 GPD2 GPHN GPKOW GPM6B GPN1 GPN3 GPNMB GPR143 GPR146 GPR158 GPS2 GPX1 GREB1 GRHPR GRINA GSPT1 GTF2E2 GTF2H2 GTF2H5 GTF3C1 GTF3C2 GTPBP4 GUF1 GUSB H1-0 H2AX H2AZ1 H2BC1 H3C1 H4C1 HADHA HARS1 HAT1 HDAC10 HDAC2 HDLBP HEATR4 HEATR5A HEATR5B HEATR6 HERPUD1 HEXA HEXB HEXD HGH1 HIBADH HIGD1A HIP1R HMCES HMG20B HMGCS1 HMMR HNRNPA2B1 HNRNPAB HNRNPC HNRNPD HNRNPDL HNRNPK HNRNPL HNRNPLL HNRNPM HNRNPR HOOK3 HORMAD1 HPS4 HPS5 HSD17B11 HSD17B14 HSD17B4 HSDL2 HSF1 HSP90AA1 HSPA1A HSPA4 HSPA8 HSPBP1 HSPH1 HTRA3 HYCC1 HYKK IARS1 IBTK ICE2 IDE IER3 IFI30 IFT172 IFT27 IFT57 IFT81 IGBP1 IGF1 IGF2BP3 IGF2R IKBIP IL16 IL1RAP IL6ST ILF2 ILRUN IMMT IMP3 INF2 INPP5F INTS1 INTS13 INTS15 INTS3 INTS4 INTS5 IP6K2 IPO8 IPO9 IQGAP1 IQGAP3 IRS2 ISOC1 ISOC2 ITGA7 ITGAV ITPKB IWS1 JAK1 JPT1 JUP KANK2 KARS1 KAT14 KATNIP KBTBD2 KCNK18 KCTD3 KDM1A KDM1B KDM3B KDM4B KDM5A KDM5B KIDINS220 KIF11 KIF1B KIF2C KIF3A KIF5B KIFAP3 KIFC1 KLHL12 KLHL13 KLHL15 KLHL20 KLHL21 KLHL36 KLHL7 KLHL8 KMT2D KNTC1 KPNA2 KPNA6 KRT1 KRTCAP2 KTN1 KYNU LARS1 LBR LDHA LEMD2 LGALS3 LGALS3BP LIG3 LIMCH1 LMNA LMO4 LONP2 LPIN1 LPP LRCH3 LRPPRC LRRC45 LRRC47 LRRFIP2 LSM10 LSM12 LTAP1 LYAR MACF1 MAD2L2 MADD MAEA MAF MAFG MAGEA12 MAGEB2 MAGEC2 MAGED1 MAGED2 MAMDC2 MAN1B1 MAP1B MAP2K7 MAPRE1 MBOAT7 MBTPS2 MCAT MCC MCM10 MCM4 MCM5 MCM7 MDN1 MED12 MED16 MED19 MED20 MED23 MED24 MED6 MED8 MEGF10 MELTF MEN1 MET METTL26 METTL9 MFN1 MFSD12 MGAT5 MGMT MICA MIF MIMS1 MINDY4 MISP3 MITF MKI67 MKRN1 MLANA MLX MMADHC MOGS MON2 MOV10 MRFAP1 MRPL12 MRPL19 MRPL36 MRPL43 MRPS7 MSH2 MSH6 MSMO1 MTHFD1 MTHFD2 MTO1 MTX1 MYCBP2 MYH4 MYH9 MYL6 MYLIP MYO10 MYO18A MYO1B MYO1C MYO5A MZT1 NAA20 NAA25 NADK NAE1 NAP1L1 NAP1L4 NAPB NAT10 NAV2 NAV3 NBDY NCAPD2 NCAPG NCBP1 NCKAP1 NCLN NCOA4 NCOR2 NCSTN NDC80 NDEL1 NDUFA11 NDUFA3 NDUFA5 NDUFA6 NDUFB4 NDUFC2 NDUFS5 NEDD9 NEFL NEK6 NELFCD NENF NES NF1 NFE2L2 NFE2L3 NFYC NIBAN2 NIN NIP7 NISCH NKIRAS2 NMRAL1 NMT1 NOB1 NOC2L NOL10 NOL11 NOL6 NOL8 NOMO3 NONO NOP56 NOP58 NPAS2 NPAT NPC1 NPC2 NPLOC4 NPM1 NQO1 NR4A3 NRDC NSD3 NSUN2 NT5C2 NT5C3A NUCLEOLIN NUDT13 NUDT14 NUDT19 NUF2 NUFIP2 NUMA1 NUP107 NUP133 NUP155 NUP160 NUP205 NUP214 NUP50 NUP93 NUP98 NXF1 OAS3 OCA2 ODF2 ODF2L OGG1 OGT OPA1 OPTN ORC3 ORMDL2 OS9 OSBPL10 OTUD5 P3H4 PABPC1 PABPC4 PAIP1 PALS1 PANK2 PAPSS1 PAPSS2 PAQR4 PARN PARP12 PARP4 PATL1 PATZ1 PBRM1 PCBD1 PCBP1 PCBP2 PCBP3 PCCB PCDHB5 PCNA PCNX3 PCNX4 PDCD5 PDCD6IP PDCD7 PDIA4 PDK4 PDS5A PDXDC1 PEDS1 PELP1 PEX26 PEX3 PFDN5 PFKP PGAP1 PGK1 PGS1 PHB1 PHF20L1 PHF3 PHRF1 PI4KB PICK1 PIGK PIGQ PIGT PIK3R1 PIKFYVE PIR PJA1 PKD1 PKM PKMYT1 PKN1 PLD1 PLEC PLEKHA8 PLEKHH1 PLK2 PLOD3 PLP1 PLPPR4 PLS3 PLXND1 PMEL PMP22 PNMA8A PNN POGLUT3 POLA2 POLD2 POLR2A POLR2J2 POLR3C POMP POP1 POP7 POPDC1 PPARGC1A PPCDC PPCS PPFIBP1 PPIP5K2 PPP1CA PPP1CB PPP1CC PPP2R1A PPP2R5A PPP2R5C PPP6C PRAME PRCP PRDM4 PRDX5 PRELID1 PRELID3B PREPL PRKAG1 PRKAR1A PRKDC PRPF19 PRPF6 PRPF8 PRR14L PRUNE2 PSEN2 PSIP1 PSMA6 PSMB3 PSMB4 PSMB7 PSMB8 PSMC1 PSMC2 PSMC3 PSMD1 PSMD13 PSMD14 PSMD2 PSMD8 PSME3 PSME4 PSMG1 PTBP1 PTBP3 PTER PTGR3 PTPN13 PTPRK PTTG1 PUF60 PUM3 PWP1 PXMP4 PXN PYGB QPRT QSER1 RAB11A RAB14 RAB38 RAB5C RAB5IF RAB7A RABAC1 RAC3 RAD21 RADX RAI1 RALGAPB RAN RANBP2 RANBP6 RANGAP1 RASAL2 RASSF8 RB1 RBBP4 RBM12B RBM23 RBM26 RBM28 RBM34 RBM4B REEP3 RETSAT REXO5 RFC5 RFTN2 RFX2 RHBDD2 RHOBTB1 RHOBTB3 RHOC RICTOR RIF1 RINT1 RIOK2 RMC1 RMND5B RNF145 RNF20 RNF213 RNF216 RNF40 RNMT RNPEP RNPEPL1 ROCK2 ROPN1B RPAP1 RPL10A RPL12 RPL18 RPL19 RPL24 RPL3 RPL30 RPL35 RPL5 RPLP0 RPLP1 RPN1 RPN2 RPRD2 RPS10 RPS12 RPS16 RPS17 RPS21 RPS3 RPS3A RPS5 RPS7 RPS8 RPTOR RRBP1 RRM1 RRM2 RSL1D1 RSU1 RTCB RTKN RTRAF RTTN RUSF1 S100A1 S100A11 S100PBP SACK1H SAE1 SAMM50 SART1 SASH1 SATB2 SBF2 SCARB1 SCFD1 SCOC SCRIB SDCBP SDF4 SDHAF3 SEC11C SEC14L1 SEC23B SEC24C SEC31A SEC61A1 SECISBP2 SECISBP2L SEL1L SEL1L3 SELENOF SELENON SEM1 SENP5 SENP7 SERPINB6 SESN1 SETD3 SETD7 SF3A1 SF3B1 SF3B3 SFI1 SFPQ SFR1 SGK1 SGK3 SHC1 SHCBP1 SHMT1 SHQ1 SIAH1 SIGMAR1 SIK2 SIL1 SKAP2 SLC1A4 SLC23A1 SLC25A13 SLC25A3 SLC25A32 SLC25A6 SLC26A2 SLC30A7 SLC35B3 SLC35F1 SLC38A10 SLC38A2 SLC45A2 SLC49A4 SLC5A1 SLC5A4 SLC5A6 SLC75A1 SMARCC2 SMC3 SMC4 SMCHD1 SMIM30 SMNDC1 SMPD2 SMS SMTN SMU1 SMYD3 SNAI2 SNAPIN SND1 SNRNP200 SNRPB2 SNTB1 SNU13 SNW1 SNX17 SNX18 SNX25 SNX30 SOAT1 SON SORD SOX10 SOX6 SPAG9 SPCS2 SPG11 SPHK1 SPHK2 SPRTN SPTAN1 SPTBN1 SPTLC1 SQSTM1 SRA1 SREBF1 SRGAP2 SRP14 SRP54 SRP68 SRPRA SRPX SRXN1 SSB SSH1 SSH2 SSNA1 SSR2 SSR4 SSRP1 ST13 STAG1 STAT1 STAT3 STAT5B STAT6 STAU1 STEEP1 STK11 STK17B STK3 STK39 STMN1 STRADA STRN STRN3 STX18 STXBP1 STXBP3 STXBP4 SUGT1 SUMO2 SUPT5H SUPT6H SURF1 SWT1 SYNCRIP SYNE2 SYNM SYP SYT13 SZT2 TAB1 TACC3 TAF2 TAF6 TAF8 TANC1 TANC2 TAP2 TARS1 TARS2 TAX1BP1 TBC1D10A TBC1D16 TBC1D20 TBCK TCAF1 TCF12 TCF20 TCF25 TCTN3 TDRD7 TELO2 TEP1 TEX10 TFAP2B TFCP2 TFR2 TFRC THOC2 THOC5 THOC6 THTPA TIMCC TIMELESS TIMM17A TIMM17B TIMM23B TIMM50 TJP1 TKT TLN1 TMCO1 TMED10 TMED2 TMED9 TMEM147 TMEM164 TMEM167A TMEM214 TMEM229B TMEM41B TMEM67 TMEM69 TMEM94 TMEM9B TNKS TNPO1 TNPO2 TNPO3 TNRC18 TNRC6A TNRC6C TONSL TOP1 TOP2A TPCN1 TPCN2 TPI1 TPP1 TPR TPRG1L TPRN TPX2 TRAF7 TRAK2 TRAPPC2L TRIM11 TRIM2 TRIM23 TRIM24 TRIM26 TRIM28 TRIM33 TRIM37 TRIM44 TRIM5 TRIM65 TRIO TRIP4 TRIP6 TRPC4AP TRPV2 TRRAP TSC2 TSC22D3 TSEN34 TSLIG3A TSNAX TSPAN16 TTC19 TTC28 TTF2 TTYH1 TTYH2 TUBA1B TUBGCP2 TUBGCP5 TUSC3 TUT7 TWF2 TXNL4A TYK2 TYMS TYR TYRP1 TYSND1 TYW2 UBA1 UBA52 UBA6 UBE2A UBE2B UBE2NL UBE2S UBE2T UBE4A UBL5 UBR2 UBR3 UBR4 UBR5 UBXN8 UEVLD UGGT2 UHRF1 UIMC1 UMPS UNC45A UQCC5 URB1 URGCP URM1 USF1 USP10 USP11 USP14 USP16 USP22 USP24 USP25 USP34 USP36 USP7 USP9X UTP18 UTP4 UTRN VAC14 VAPB VAT1 VDAC2 VEPH1 VGF VIM VIRMA VMA12 VMP1 VPS13A VPS13B VPS13C VPS28 VPS29 VPS33A VPS35 VPS37A VPS50 VTI1B VWA8 WASHC1 WASHC4 WASHC5 WDFY3 WDR18 WDR19 WDR26 WDR3 WDR47 WDR72 WLS WRNIP1 WWTR1 XIAP XPO1 XPO4 XPO6 XRCC5 XYLB YIF1A YME1L1 YTHDF2 YTHDF3 YWHAZ YY1 ZBED5 ZBTB33 ZBTB37 ZBTB38 ZBTB7B ZC3H7B ZC3HAV1 ZER1 ZFR ZFYVE1 ZFYVE16 ZFYVE27 ZHX3 ZMYM2 ZNF106 ZNF143 ZNF292 ZNF318 ZNF428 ZNF638 ZNF746 ZNF777 ZNF827 ZWINT ZYG11B

Column: pnas.2111173118.sd01.xlsx-DatasetS1-Unnamed_2
Genes (13): BCAP31 DCT DDX5 MAGEB2 MED23 NISCH NONO OCA2 PMEL PRUNE2 SEC31A SLC45A2 SOX10
